Gene lists read by software from the paper's tables and supplementary files (Rummagene). Names were converted to human gene symbols, whatever the organism studied; row order is not kept.

Genes (581): AATF, ACIN1, ACTL6A, ADAR, ADNP, AHCTF1, AKAP8, AKAP8L, ALKBH5, ALYREF, ANP32A, ANP32B, ANP32E, APEX1, API5, APIP, AQR, ARID1A, ARID1B, ARID3B, ASH2L, BAZ1A, BAZ1B, BAZ2A, BCAS2, BCCIP, BCLAF1, BCOR, BMS1, BOD1L1, BPTF, BRD2, BRD4, BTAF1, BUB3, BYSL, C1orf35, C1orf52, C9orf78, CASP14, CBX1, CBX3, CBX5, CCAR1, CCAR2, CCDC86, CCNK, CD2BP2, CDC5L, CDC73, CDK12, CDK9, CDKN2AIP, CEBPZ, CELF1, CFDP1, CHAF1B, CHD1, CHD4, CHD8, CHERP, CHTOP, CMTR1, COIL, CPSF1, CPSF3, CPSF6, CPSF7, CREB1, CREBBP, CSE1L, CSTF1, CSTF2, CSTF3, CTBP1, CTBP2, CTCF, CTDSPL2, CTNNBL1, CUL3, CUL4B, CUX1, CWC15, CWC22, CWC27, CWF19L2, DAZAP1, DBR1, DCAF7, DCPS, DCUN1D5, DDB1, DDX17, DDX18, DDX21, DDX24, DDX27, DDX39A, DDX39B, DDX41, DDX42, DDX5, DDX50, DDX51, DDX54, DEK, DFFA, DHX15, DHX16, DHX37, DHX38, DHX8, DHX9, DIDO1, DIS3, DKC1, DNAJC8, DNAJC9, DNMT1, DNTTIP2, DPF2, DUT, EBNA1BP2, EFTUD2, EIF4A3, ELAC2, ELAVL1, ELOA, ERH, ESF1, ESS2, EWSR1, EXOSC10, EXOSC7, EYA3, FAM50A, FANCD2, FANCI, FEN1, FIP1L1, FKBP10, FKBP5, FNBP4, FOXC1, FOXK1, FTO, FUBP1, FUS, GABPA, GATAD2A, GATAD2B, GCFC2, GGH, GMPS, GNL3, GPATCH4, GPKOW, GRWD1, GTF2E1, GTF2F1, GTF2F2, GTF2I, GTF3C1, GTF3C2, GTF3C5, GTPBP4, H4C1, HAT1, HCFC1, HDAC2, HDGF, HEATR1, HELLS, HEXIM1, HIRIP3, HLTF, HMBS, HMGB2, HMGB3, HNRNPA0, HNRNPA2B1, HNRNPA3, HNRNPAB, HNRNPC, HNRNPD, HNRNPDL, HNRNPF, HNRNPH1, HNRNPH2, HNRNPH3, HNRNPK, HNRNPL, HNRNPM, HNRNPR, HNRNPU, HNRNPUL1, HOXA5, HOXB9, HP1BP3, HTATSF1, IK, ILF2, ILF3, ILKAP, INCENP, INTS1, INTS13, IRF2BP1, IRF2BP2, ISY1, JUN, KDM1A, KDM3B, KHDC4, KHDRBS1, KHDRBS3, KHSRP, KIF23, KIF4A, KNOP1, KRI1, KRR1, LARP7, LAS1L, LIG3, LMNA, LMNB1, LMNB2, LUC7L, LUC7L2, LUC7L3, MAT2A, MATR3, MBNL1, MCM2, MCM3, MCM4, MCM5, MCM6, MCM7, MCMBP, MDC1, MDN1, MECP2, MED1, MED13, MFAP1, MIER1, MKI67, MPHOSPH10, MRE11, MSH2, MSH6, MTA1, MTA2, MTREX, MYBBP1A, NANS, NASP, NAT10, NCAPD3, NCAPH2, NCBP1, NCBP3, NCOA5, NCOR1, NELFA, NELFE, NFYA, NFYC, NGDN, NIPBL, NKRF, NNT, NOC3L, NOL11, NOL8, NOL9, NONO, NOP14, NOP2, NOP56, NOP58, NOSIP, NPM1, NRF1, NSUN2, NT5DC1, NTHL1, NUB1, NUCLEOLIN, NUDT21, NUMA1, NUP153, NUP50, NVL, NXF1, ORC2, ORC3, PABPN1, PAPSS1, PARN, PARP1, PAXBP1, PBRM1, PBX1, PCF11, PDCD11, PDCD4, PDS5A, PELP1, PES1, PHAX, PHF10, PHF6, PHF8, PINX1, PLRG1, PML, POGZ, POLA1, POLD1, POLDIP3, POLE, POLR1A, POLR2A, POLR2B, POLR3A, POLR3F, POP1, PPHLN1, PPIE, PPIH, PPIL4, PPM1G, PPP1CA, PPP1R10, PPP1R8, PPP4C, PPWD1, PQBP1, PRC1, PRCC, PRIM2, PRKDC, PRMT1, PRPF19, PRPF31, PRPF39, PRPF4, PRPF40A, PRPF6, PRPF8, PSIP1, PSME3, PSPC1, PTBP1, PTBP2, PTGS2, PUF60, PUS1, PUS7, QKI, QRICH1, QSER1, RACGAP1, RAD50, RAD54L2, RADX, RALY, RAN, RAVER1, RBBP4, RBBP6, RBBP7, RBM10, RBM12, RBM14, RBM15, RBM17, RBM22, RBM25, RBM26, RBM27, RBM33, RBM39, RBM4B, RBM5, RBM6, RBM8A, RBMX, RCC1, RCC2, RCOR1, RECQL, RFC1, RFC2, RFC4, RFX1, RIF1, RNASEH2A, RNF113A, RNF2, RNF20, RNF40, RNMT, RPA1, RPA2, RPL11, RPL13, RPL4, RPL5, RPRD1A, RPRD1B, RPRD2, RRP1, RRP12, RRP1B, RTF1, RTF2, S100A8, SAE1, SAFB, SAMHD1, SAP30BP, SARNP, SART1, SART3, SCAF11, SCAF4, SCML2, SDAD1, SETD1A, SF1, SF3A1, SF3A3, SF3B1, SF3B2, SF3B3, SF3B4, SFPQ, SFSWAP, SIN3A, SIRT1, SKIC8, SLC4A1AP, SLTM, SLU7, SMARCA1, SMARCA4, SMARCA5, SMARCC1, SMARCC2, SMARCE1, SMC1A, SMC3, SMCHD1, SMNDC1, SNRNP200, SNRNP70, SNRPA, SNRPB2, SNRPE, SNW1, SON, SP1, SPEN, SRRM2, SRRT, SRSF1, SRSF10, SRSF11, SRSF2, SRSF3, SRSF4, SRSF5, SRSF6, SRSF7, SRSF9, SSB, SSRP1, STAG2, STRBP, SUGP1, SUGP2, SUMO2, SUPT16H, SUPT5H, SUPT6H, SYMPK, TAF15, TARDBP, TASOR, TCEA1, TCEAL4, TCERG1, TCF20, TCOF1, TERF2IP, TEX10, TFIP11, THOC1, THOC2, THOC5, THOC6, THRAP3, THUMPD1, TKT, TLK2, TMPO, TOP1, TOP2A, TOP2B, TOX4, TP53BP1, TPR, TPX2, TRA2A, TRA2B, TRIM24, TRIM28, TRIM33, TRMT1, TRMT1L, TRMT6, TRRAP, TRUB1, TSLIG3B, TSPAN10, TSR1, U2AF2, U2SURP, UBA1, UBA2, UBA3, UBLCP1, UBR5, UBTF, UGDH, UHRF1, URB1, USP28, USP39, USP48, USP7, UTP14A, UTP20, UTP3, VIRMA, VRK1, WAC, WAPL, WBP11, WBP4, WDHD1, WDR36, WDR43, WRNIP1, WTAP, XPO5, XRCC5, XRCC6, XRN2, YLPM1, ZC3H11A, ZC3H13, ZC3H14, ZC3H4, ZCCHC8, ZFR, ZMYM4, ZNF148, ZNF207, ZNF24, ZNF318, ZNF326, ZNF346, ZNF503, ZNF638, ZNF768, ZRANB2
Column: 41467_2021_27530_MOESM3_ESM.xlsx-RDProx-Gene_names
Caption: protein networks using RNA–DNA proximity proteomics (RDProx). We fused the HBD (residues 27–76) of RNaseH**1**  Supplementary Data 1

Paper: PMC8677849
